Paper: PMC9789752
Gene lists read by software from the paper's tables and supplementary files (Rummagene). Names were converted to human gene symbols, whatever the organism studied; row order is not kept.

Column: kfac104.nxml--Protein_Abbreviation
Caption: (Table 5), and 24 (10 increased and 14 decreased) proteins are involved in reproduction (**Table 6**)  Ovarian Reproduction Proteins Altered by ObesitySERPINA6PTENCFTRCTNNB1PIK3C2GSEC23IPARID5BTEX11ANXA5FKBP4HMGCS2IDH1GPIHSD3B1RBBP7SOD1NUCB2DLDAHSGEIF2B2STAT3PPP1R9BHSPA1LSPATA6L
Genes (24): AHSG ANXA5 ARID5B CFTR CTNNB1 DLD EIF2B2 FKBP4 GPI HMGCS2 HSD3B1 HSPA1L IDH1 NUCB2 PIK3C2G PPP1R9B PTEN RBBP7 SEC23IP SERPINA6 SOD1 SPATA6L STAT3 TEX11
